Paper: PMC9826971
Gene lists read by software from the paper's tables and supplementary files (Rummagene). Names were converted to human gene symbols, whatever the organism studied; row order is not kept.

Column: main.nxml--DNA_mutation
Caption: We studied fibroblasts from 24 patients with mitochondrial disease, including primary CoQ10 deficiency (**Table 1**)  Fibroblast cell lines from patients with mitochondrial disease, including primary CoQ10 deficiencyCOQ2COQ4NDUFA1MT-ND3MT-ND5ACAD9SURF1MT-ATP6DGUOKMPV17(tRNA-Leu)(tRNA-Trp)ECHS1BOLA3
Genes (12): ACAD9, BOLA3, COQ2, COQ4, DGUOK, ECHS1, MPV17, MT-ATP6, MT-ND3, MT-ND5, NDUFA1, SURF1
